Paper: PMC9217962
Source: Rummagene, which extracts columns of genes from supplementary tables. Genes are given as human symbols even where the study used another organism, and not in the table's order.

Column: 41598_2022_13892_MOESM2_ESM.xlsx-Bore_water-Unnamed_7
Caption: Supplementary Information 2
Genes (10): GABBR1 ERBB2 MYO1F LRRC27 TRIP12 CALD1 ADAMTS2 LGMN TTYH1 HOXA2
